Paper: PMC2656896
Gene lists read by software from the paper's tables and supplementary files (Rummagene). Names were converted to human gene symbols, whatever the organism studied; row order is not kept.

Column: bcr2203.nxml--Description
Genes (9): CALD1, CCN2, CDH11, CHL1, MMP3, PLAU, PLOD2, SERPINE1, TIMP3
